Paper: PMC12366868
Source: Rummagene, which extracts columns of genes from supplementary tables. Genes are given as human symbols even where the study used another organism, and not in the table's order.

Column: iovs-66-11-32.nxml-Table_2-Gene; iovs-66-11-32_s001.pdf-6-Unnamed_0
Genes (6): BFSP2, CPAMD8, HERC2, MIP, TSPAN10, ZNF800

Column: iovs-66-11-32_s001.pdf-1-Unnamed_0
Genes (22): ANAPC13, ARSB, ATPAF2, B3GAT2, BBOX1, CA7, COL2A1, DNMBP, DOCK7, DST, HADHB, HSF4, KDM5B, MIP, OR10P1, PAFAH2, RGP1, RNPEPL1, SDR16C5, SERPINE3, SGK1, SHISA4

Column: iovs-66-11-32_s001.pdf-3-Unnamed_0
Genes (13): BFSP2, CNGA4, COQ8A, FOXE3, GNL3, GRIN3A, HERC2, ITIH1, MIP, OCA2, PBRM1, PNISR, ZNF800
